Paper: PMC12650205
Gene lists read by software from the paper's tables and supplementary files (Rummagene). Names were converted to human gene symbols, whatever the organism studied; row order is not kept.

Column: biology-14-01509.nxml-Table_3-Gene
Genes (21): A2M, ACTG1, C3, COL1A1, COL1A2, DCN, ENO1, FBLN1, FLNA, FN1, GAPDH, HSP90AB1, HSPA8, LGALS3BP, PLTP, POSTN, PTX3, SERPINE2, THBS1, THBS4, TIMP2
